Paper: PMC13625950
Source: Rummagene, which extracts columns of genes from supplementary tables. Genes are given as human symbols even where the study used another organism, and not in the table's order.

Column: v1.xml-1-Gene
Genes (6): CACNA1C KCND3 KCNH2 KCNJ2 KCNQ1 SCN5A
